Paper: PMC4409819
Gene lists read by software from the paper's tables and supplementary files (Rummagene). Names were converted to human gene symbols, whatever the organism studied; row order is not kept.

Column: pros0075-0764.nxml--Gene_symbol
Caption: **I**  SC Versus PC + LCBNC1MUM1L1DEPDC7GPNMB–DAPL1MMP12MMP3FILIP1LPCP4L1TMPRSS11EC12orf54FAM83CMXRA5LOC642587ASPAKRTAP3-1POSTNLOC100506781CXCR7CXCL14PDE4CCYP4B1RNASE7ZNF750DNAJA4CXCL5CPLTFC20orf114PIGRSERPINA3RARRES1SLC6A14TARPTARP /// TRGC2VNN2CFBFOLH1TOX3SERPINA1DNAJC12SCGB3A1SLC34A2KLK2
Genes (41): DAPL1, CXCL14, TMPRSS11E, FOLH1, MMP3, MMP12, RNASE7, VNN2, CP, PDE4C, CXCL5, SLC6A14, POSTN, CYP4B1, PIGR, DNAJC12, FILIP1L, SERPINA3, DNAJA4, SERPINA1, ASPA, GPNMB, RARRES1, TARP, ACKR3, ZNF750, PWWP3B, CFB, LTF, DEPDC7, SCGB3A1, PCP4L1, MXRA5, SACK1C, TOX3, KRTAP3-1, KLK2, BNC1, SLC34A2, LYLDT1, BPIFB1
